Paper: PMC11619943
Gene lists read by software from the paper's tables and supplementary files (Rummagene). Names were converted to human gene symbols, whatever the organism studied; row order is not kept.

Column: dp1404a219-4148.nxml-Table_3-Genes
Genes (10): TLR1, TLR10, TLR2, TLR3, TLR4, TLR5, TLR6, TLR7, TLR8, TLR9
